Source: Rummagene, which extracts columns of genes from supplementary tables. Genes are given as human symbols even where the study used another organism, and not in the table's order.

Genes (161): IL6, EGR2, LDLR, EIF5, TIPARP, MT1X, FBN2, ABRA, PNISR, KDM6B, SERTAD1, MAF, STC1, SCOC, NR4A3, MT1E, NFKBIZ, EGR3, SLC19A2, SPIDR, DUSP6, DDX17, EMP1, GIMAP7, IDH1, ETS2, S100A8, ZNF331, JUNB, PIK3C2A, ERF, XIRP1, HEXIM1, ID4, LMNA, KLHL15, IER2, TNFAIP3, HP, MAFF, NR4A2, COL3A1, SLC20A1, CCDC80, AREG, PCBP2, ZNF207, EGR1, SIK1, FOS, SRSF7, ZC3HAV1, MMP19, MYC, SOX9, ITPRIP, SORBS2, CXCL2, ELL2, VSIG4, CEBPB, MS4A7, BTG2, MCL1, SERPINB9, GADD45B, CTNNB1, KLF10, COL1A2, ATP1B3, HBEGF, NFIL3, CCNL1, PTGS2, NR4A1, PPP1R10, IRF1, PRKAR1A, H2AX, CHD1, IL33R, DDIT3, MT1H, SERTAD3, THBS1, HES1, ASXL1, RGS1, MS4A4A, CDKN1A, EFEMP1, MT2A, LRRC39, JUN, IFRD1, PDLIM3, ANKRD37, IER5, CSRNP1, JUND, ADAMTS1, ITLN1, BHLHE40, ZFAND5, KLF2, RGS2, ATF3, CIRBP, SOCS3, CEBPD, HSPB8, ARL5B, CREM, MT1HL1, C1QC, DUSP1, CCL2, SGK1, MT1M, CCN1, CXCL8, MT1F, THBD, FOSL2, C11orf96, ZFP36, MIDN, SLC2A3, C1QB, UGCG, FAM107A, MT1G, GEM, NAMPT, B3GNT5, GBP1, PHLDA1, ANAPC5, OTUD1, APOLD1, JMJD6, PPP1R15B, FBXO32, MS4A6A, RHOB, FOSB, DUSP5, TRIB1, C3, PPP1R15A, DNAJA1, NCOA7, AFF4, GNAS, MGST1, SQSTM1, KLF4, SCD, IER3, MEST, DNAJB1
Column: 12967_2020_2210_MOESM3_ESM.xlsx-Sheet1-Unnamed_1
Caption: and ASD patients before (Pre-CPB) and after (Post-CPB) surgery. A total of 267 and 1**3**  Additional file 3: Table S2. Differentially expressed probe sets in Post-CPB vs Pre-CPB right atrial samples from ToF patients

Genes (88): NFKBIZ, CDKN1A, RGS1, KCNT2, RGS2, MAFF, BTG2, EGR3, THBS1, ZFP36, MCL1, SLC2A3, DUSP5, C11orf96, DUSP1, FOS, JUN, BHLHE41, LMOD3, FLRT3, THBD, B4GALT1, MAF, CFB, FAM107A, CSRNP1, CFI, FOSL2, IER3, FOSB, CCDC80, SGK1, SOCS3, SELENBP1, PLA2G2A, PTPRF, CIRBP, ELL2, AOX1, MYC, NR4A1, PRG4, NAMPT, PTGS2, EGR1, NR4A3, CCL2, NFIL3, CXCL2, KLF2, NR4A2, PTGIS, CCNL1, ZNF207, STAG2, TM4SF1, JUNB, GADD45B, SERTAD1, RARRES1, IER2, HP, GPM6A, DUSP6, FBXO32, SULF1, NCOA7, KLF4, CCN1, COL3A1, ITLN1, EFEMP1, MSLN, APOLD1, ATF3, ZNF331, SIK1, PRKAR1A, PPP1R15A, HES1, C3, SLPI, MT2A, ADAMTS1, EGR2, PNISR, KDR, MT1M
Column: 12967_2020_2210_MOESM4_ESM.xlsx-Sheet1-Unnamed_1
Caption: ToF and ASD patients, respectively (see Additional file 3: Table S2 and Additional file **4**)  Additional file 4: Table S3. Differentially expressed probe sets in Post-CPB vs Pre-CPB right atrial samples from ASD patients

Genes (6): AOX1, FLRT3, SLPI, MSLN, PRG4, CFB
Column: 12967_2020_Article_2210.nxml--Function
Caption: subset of genes was also found downregulated in ASD patients (Tables 3, 4, and **5**)  Relative expression of genes selectively modulated in Post- vs Pre-CPB ASD samplesInflammatory responseC4A/C4BCFIvCFBSLPICell adhesionFLRT3MSLNPRG4Oxidative stressAOX1

Genes (65): IER2, HIF3A, ECRG4, RBP4, SULF1, COL4A4, ADAMTS5, CD163, PER2, CFI, LAMA2, CAVIN4, HJV, ELN, SCARA5, CHGB, MYL3, NID1, MYOT, HSPA2, BCAT1, EGR1, SLPI, PHLDA1, CFB, SYNPO2, SYT4, S100A4, COL5A1, PTPRF, CCDC80, HP, FOS, ACTA1, MMP16, CHRDL1, KLHL41, NREP, PPP1R3A, ENO3, BHLHE41, PLXDC1, EPDR1, COL5A2, COL1A2, POSTN, NFIL3, AR, COL4A1, ADIRF, ABCA6, SLC7A2, MYH11, TPD52L1, ENPP2, THBS1, ADAMTS2, NEB, PI15, TMEM178B, PHACTR3, EFEMP1, COL1A1, RASD1, VCAN
Column: 12967_2020_2210_MOESM1_ESM.xlsx-Sheet1-Unnamed_1
Caption: pathogenesis, we compared by microarray analysis the transcriptome of right atrial specimens collected from **1**  Additional file 1: Table S1. Differentially expressed probe sets in TOF vs ASD right atrial samples

Paper: PMC6954611
